Source: Rummagene, which extracts columns of genes from supplementary tables. Genes are given as human symbols even where the study used another organism, and not in the table's order.

Genes (6): PRDX2 RPS5 PEBP1 TAGLN2 GSTP1 PRDX1
Column: cb400547u.nxml--Unnamed_0
Caption: focusing on the 20–26 kDa gel band and proteins with >25% sequence coverage (Table **1**)  Nitrosated (SNO) and Oxidized (SS) Thiols of Proteins Estimated by d-SSwitch for 20–26 kDa Gel Bands from Cell Lysates after Incubation of SH-SY5Y Neuroblastoma Cells with and without 1 mM CysNO (n = 3)proteinGSTP1Park7/DJ-1PEBP1PRDX1PRDX2RPS5TAGLN2

Paper: PMC3985710
